Paper: PMC9546890
Source: Rummagene, which extracts columns of genes from supplementary tables. Genes are given as human symbols even where the study used another organism, and not in the table's order.

Column: 41598_2022_21003_MOESM2_ESM.xlsx-Table15-Unnamed_1
Caption: GENOA and summary statistics from all prior GWAS of OA that included more than **1**  Supplementary Tables
Genes (5): FURIN, OPRM1, PPP6C, RABEPK, SCAI
